Paper: PMC4296222
Source: Rummagene, which extracts columns of genes from supplementary tables. Genes are given as human symbols even where the study used another organism, and not in the table's order.

Column: humu0034-1131-sd1.pdf-2-Unnamed_1; humu0034-1131.pdf-1-Unnamed_2
Caption: supplementary material
Genes (8): DGKI DLEC1 PDCD4 SHROOM3 SIRPB1 SLC19A2 ST8SIA5 ZNF506
